Source: Rummagene, which extracts columns of genes from supplementary tables. Genes are given as human symbols even where the study used another organism, and not in the table's order.

Genes (8): CHRNA4, COL6A1, DYNLRB2, FAAP100, MAD1L1, NPLOC4, UTS2, ZNF701
Column: 41467_2025_Article_62456.nxml-Table_1-Nearest_gene

Genes (8): CHRNA3, COL6A1, DYNLRB2, FAAP100, MAD1L1, NPLOC4, UTS2, ZNF701
Column: 41467_2025_62456_MOESM3_ESM.xlsx-Supplementary_Data_S4-Unnamed_2

Genes (86): ACTG1, ADAMTS7, ADARB1, ALYREF, ANAPC11, ARHGDIA, ARL16, BAIAP2, CCDC137, CCDC57, CENPU, CEP131, CHMP6, CHRNA3, CHRNA5, CHRNB4, CIB2, COL18A1, COL6A1, COL6A2, CRABP1, CSNK1D, CTSH, DCXR, DIP2A, DNAJA4, FAAP100, FASN, FSCN2, FTCD, GCGR, HGS, HYKK, IREB2, ITGB2, KRTAP12-2, LOC122539214, LRRC45, LSS, MCM3AP, MORF4L1, MRPL12, MUC1, MYADML2, NARF, NPLOC4, NUDCD2, OXLD1, P4HB, PCBP3, PCYT2, PDE6G, PPP2R1A, PRDM8, PRMT2, PSMA4, RAB40B, RAC3, RASGRF1, S100B, SECTM1, SIGLEC14, SIRT7, SKIC8, SLC16A3, SLC19A1, SLC25A10, SPACA6, SPATC1L, SUMO3, TBC1D2B, TMED3, TSPAN10, WDR45B, YBEY, ZNF331, ZNF468, ZNF480, ZNF578, ZNF600, ZNF611, ZNF701, ZNF808, ZNF83, ZNF836, ZNF841
Column: 41467_2025_62456_MOESM3_ESM.xlsx-Supplementary_Data_S10-Unnamed_3

Genes (84): ACTG1, ADAMTS7, ADARB1, ALYREF, ANAPC11, ARHGDIA, ARL16, BAIAP2, CCDC137, CCDC57, CENPU, CHMP6, CHRNA3, CHRNA5, CHRNB4, CIB2, COL18A1, COL6A1, COL6A2, CRABP1, CSNK1D, CTSH, DCXR, DIP2A, DNAJA4, FAAP100, FASN, FSCN2, FTCD, GCGR, HGS, HYKK, IREB2, ITGB2, KRTAP12-2, LRRC45, LSS, MCM3AP, MORF4L1, MRPL12, MUC1, MYADML2, NARF, NPLOC4, NUDCD2, OXLD1, P4HB, PCBP3, PCYT2, PDE6G, PPP2R1A, PRDM8, PRMT2, PSMA4, RAB40B, RAC3, RASGRF1, S100B, SECTM1, SIGLEC14, SIRT7, SKIC8, SLC16A3, SLC19A1, SLC25A10, SPACA6, SPATC1L, SUMO3, TBC1D2B, TMED3, TSPAN10, WDR45B, YBEY, ZNF331, ZNF468, ZNF480, ZNF578, ZNF600, ZNF611, ZNF701, ZNF808, ZNF83, ZNF836, ZNF841
Column: 41467_2025_62456_MOESM3_ESM.xlsx-Supplementary_Data_S10-Unnamed_12

Paper: PMC12375114
